Paper: PMC4157963
Gene lists read by software from the paper's tables and supplementary files (Rummagene). Names were converted to human gene symbols, whatever the organism studied; row order is not kept.

Column: v1.xml-Table_3-Closest_Gene
Genes (35): GNA14 KIT CACNA1S TCERG1L ATPSCKMT CNTNAP2 SORL1 FRMD4A FBXO39 SPP2 TEC ESR1 ADAM2 BNC2 HPN NCAPD2 MYO16 PEBP1 TTC7B CSMD1 TRHDE SLC16A7 HDGFL1 ETAA1 DOK6 TAOK3 NEGR1 FHOD3 BRD1 IPMK MELTF PARN DCTD STIM2 ATP10A

Column: v1.xml-Table_5-Closest_Gene
Genes (26): AJAP1 TBX19 SGCZ PSMC4 PEX5 ADGRL3 TENM2 IGSF9B SYT6 NOS1AP USP24 ALCAM SPRY2 KCNMB2 PNLDC1 C1D FANCM DIAPH2 LRFN2 NEUROD6 RORA CPA6 COX7C TGM3 MT4 DMP1
